Paper: PMC12281383
Gene lists read by software from the paper's tables and supplementary files (Rummagene). Names were converted to human gene symbols, whatever the organism studied; row order is not kept.

Column: mmc1.pdf-3-Unnamed_0; mmc6.pdf-27-Unnamed_0
Genes (8): HLA-A, HLA-C, HLA-DRB1, HLA-DQB1, HLA-B, HLA-DPA1, HLA-DPB1, HLA-DQA1
